Gene lists read by software from the paper's tables and supplementary files (Rummagene). Names were converted to human gene symbols, whatever the organism studied; row order is not kept.

Genes (5): BRCA1, E2F6, E2F7, LMNB1, SUZ12
Column: CAS-115-2646-s001.docx-2-Transcription_factor

Paper: PMC11309952
